Source: Rummagene, which extracts columns of genes from supplementary tables. Genes are given as human symbols even where the study used another organism, and not in the table's order.

Genes (13): CTSH ENTPD1 FIBIN GALNT7 GHR NELL2 PAPSS2 PCOLCE2 PRR15 SEMA3D STEAP2 SYNDIG1 ZFPM2
Column: 41598_2025_Article_96287.nxml-Table_1-mRNA

Genes (58): AHNAK2 BID CAMK2N1 CCND1 CDC42EP3 CDKN1A CDKN2B CHST11 CTSH DEPDC1B DUSP5 DUSP6 ENTPD1 FAXC FLRT3 FN1 FOXQ1 GABBR2 GALNT7 HEY2 HMGA2 IGF2BP2 IL1RAP ITGA2 ITGA3 KCNJ2 KCNN4 LAMP5 LIPH LURAP1L MET NAB2 PHLDA3 PLAG1 PLP2 PLXNC1 PMAIP1 PMEPA1 PNP PRICKLE1 PRR15 PSD3 RASD2 RRM2 S100A2 SH3BGRL3 SOX4 SPOCK2 TBC1D2 TENM1 TGFA TGFBR1 TIAM1 TNFRSF21 TOP2A UBE2QL1 XPR1 ZMAT3
Column: 41598_2025_96287_MOESM2_ESM.xlsx-01_Targeted_relationship-Up-regulated_mRNAs

Genes (35): AKAP12 CSGALNACT1 CTH DLG2 EFEMP1 ELMO1 ENTREP2 FGL2 FIBIN GPM6A HLF IGSF10 LIFR LMOD1 LRP1B LRP8 MAMDC2 MPPED2 OSR1 PLEKHH1 PLSCR4 PRDM16 PROX1 RNF150 RYR2 SLC24A3 SMOC2 STEAP2 SYNM TBC1D4 TCF7L1 TGFBR3 TSHZ3 WASF3 ZFPM2
Column: 41598_2025_96287_MOESM2_ESM.xlsx-01_Targeted_relationship-Down-regulated_mRNAs

Genes (44): AHNAK2 BID CAMK2N1 CCND1 CDC42EP3 CTSH DUSP5 DUSP6 ENTPD1 FAXC FN1 FOXQ1 GABBR2 GALNT7 HMGA2 IL1RAP ITGA2 KCNJ2 KCNN4 LAMP5 LIPH LURAP1L MET PHLDA3 PLAG1 PLXNC1 PMEPA1 PRICKLE1 PRR15 PSD3 RASD2 RRM2 S100A2 SOX4 SPOCK2 TBC1D2 TENM1 TGFA TGFBR1 TIAM1 TNFRSF21 UBE2QL1 XPR1 ZMAT3
Column: 41598_2025_96287_MOESM2_ESM.xlsx-03_up_mRNAs_and_down_miRNAs-Up-regulated_mRNAs

Genes (43): AHNAK2 BID CAMK2N1 CCND1 CDC42EP3 CTSH DUSP5 DUSP6 FAXC FN1 FOXQ1 GABBR2 GALNT7 HMGA2 IL1RAP ITGA2 KCNJ2 KCNN4 LAMP5 LIPH LURAP1L MET PHLDA3 PLAG1 PLXNC1 PMEPA1 PRICKLE1 PRR15 PSD3 RASD2 RRM2 S100A2 SOX4 SPOCK2 TBC1D2 TENM1 TGFA TGFBR1 TIAM1 TNFRSF21 UBE2QL1 XPR1 ZMAT3
Column: 41598_2025_96287_MOESM2_ESM.xlsx-04_up_lncRNAs_and_up_mRNAs-Up-regulated_mRNAs

Genes (18): AKAP12 CTH DLG2 FGL2 GPM6A HLF IGSF10 LIFR LRP1B MPPED2 PLEKHH1 PLSCR4 PRDM16 PROX1 SLC24A3 TBC1D4 TGFBR3 WASF3
Column: 41598_2025_96287_MOESM2_ESM.xlsx-06_down_mRNAs_and_up_miRNAs-Down-regulated_mRNAs

Genes (13): DLG2 FGL2 GPM6A HLF IGSF10 LIFR LRP1B MPPED2 PLEKHH1 PROX1 SLC24A3 TBC1D4 TGFBR3
Column: 41598_2025_96287_MOESM2_ESM.xlsx-07_down_lncRNAs_and_down_mRNAs-Down-regulated_mRNAs

Genes (12): CTSH ENTPD1 FIBIN GALNT7 GHR NELL2 PCOLCE2 PRR15 SEMA3D STEAP2 SYNDIG1 ZFPM2
Column: 41598_2025_96287_MOESM3_ESM.xlsx-01_Targeted_relationship-prognostic_mRNAs

Paper: PMC11982191
